Source: Rummagene, which extracts columns of genes from supplementary tables. Genes are given as human symbols even where the study used another organism, and not in the table's order.

Genes (327): FLT3, GPR25, EFNA1, GRIN2D, GPR19, IGF2, GAL, SELE, NCAM1, ACE2, CCL16, FLT4, LRP6, CXADR, IGF1, HLA-C, EPHB3, CALCR, SELP, CD1D, EPHB4, FGF18, CEACAM1, CCR4, CXCR1, VSTM1, CXCL3, LILRA4, CD96, EPHB6, EFNB2, TNFSF14, NECTIN1, KIR2DL3, CMKLR2, CLEC2B, ICOSLG, CCR7, WNT7B, CCN6, CXCL5, FZD6, WNT3, HLA-F, XCR1, HLA-DRB1, BTLA, CD226, MIF, CDH1, CRTAM, FGFR3, DSC2, HGF, C5, FGFR4, FZD9, CADM3, CX3CR1, PTHLH, ACVR2A, VEGFA, TNFRSF11B, DLL4, TNFRSF1B, GPR75, IL6, FZD7, INHBC, WNT4, TNFRSF8, CXCL8, KIT, TBXA2R, EFNA3, FGFR1, FGF2, EREG, PLD2, TNFSF18, KISS1, CD27, TIGIT, CXCL10, GDF11, HLA-DPA1, SCGB3A1, PLXNB2, FAS, CSF3, PLXNB1, WNT1, NPPA, CXCR2, TGFB2, PROS1, TNFRSF10A, PVR, DSC1, NRG2, ADORA1, CD72, CCR5, IL1B, POMC, NRP1, WNT5A, TNFSF11, CXCL11, CSF2, IGFL1, PTGER3, ICAM1, EPHA1, TNFSF15, CD46, WNT7A, ADGRV1, RSPO3, HLA-G, LAMP1, DLK1, ADORA2A, FGF17, LEP, LGALS9, TNFSF10, CMKLR1, TNFRSF17, PDGFRB, ROS1, BDNF, HLA-DQB2, CD80, NOTCH1, GPR42, EPO, KLRB1, EPOR, CCRL2, NRG1, CD48, CCL24, DLL1, PTN, HLA-B, BMP2, DPP4, CD44, EDA, MDK, CCL21, CXCL1, TNF, LGR4, CCL2, CXCL2, KNG1, HLA-DPB1, EPHA4, PDGFA, NAMPT, PTGIR, CSF1, LAIR1, PF4, ERBB4, NPR3, SAA1, CXCL12, TNFRSF10B, PGRMC2, IDE, ALOX5, PDCD1, CCR1, CCL4, CCL7, TFRC, EPHB2, TNFRSF13C, AXL, NOTCH3, EGF, NGFR, NMU, IGFL2, ADRB2, NPR2, LTA, TNFSF12, FAM3C, OXT, IL15, XCL1, C3, HLA-A, L1CAM, ANXA1, NOTCH2, CD55, ACKR1, GRN, CD47, CD28, NECTIN2, CCL19, NOTCH4, TYRO3, NPR1, SPP1, CALCB, JAM3, CCL8, JAG1, PLXNC1, TGFB1, VGF, MERTK, BMP7, PTPRC, CCR2, FGFR2, EFNA5, CCL3, PRL, CCL5, GHSR, PYY, CCR10, SELL, JAM2, FFAR2, SIRPA, CCL4L2, ACKR3, INHA, CD40, ADGRG5, NGF, TNFRSF1A, CCR3, SEMA4A, PDGFB, CD160, CCL25, EGFR, CD52, RSPO4, ADORA2B, PPBP, FLT1, CTLA4, PECAM1, PODXL, FGF7, ADGRL1, ERBB3, BMP8B, CXCL17, ACKR2, INHBE, MTNR1B, FCGR2A, TNFSF13, VEGFD, CCR8, DLL3, TG, CD200, MET, IFNE, TNFRSF13B, ADORA3, TNFSF4, APP, DSG2, CXCL13, GALR3, GPR37L1, EPHB1, CCL1, TNFRSF10C, ICAM3, MST1, CD99, TTR, CADM1, LGR5, GH1, FPR2, EFNA4, AVP, SCT, GALR2, TIMP1, FPR3, SPN, TFF1, CD70, EPHA2, LTBR, LRP5, CXCR6, GRIN2B, LRP1, TGFB3, CCL22, NTRK1, NCR3, CD2, CSF1R, NRP2, COPA, C5AR1, IL16, FCER2, ESAM, PDGFRA, HLA-E, SEMA3E, CD6, CXCR3, WNT2, CD74, TNFSF9, CCR6
Column: 41421_2021_353_MOESM8_ESM.xlsx-all_pbmc-Unnamed_4
Caption: Treg cells showed remarkably increased interactions with other cell types (Fig. 8h; Supplementary Table **S7**)  Supplementary Table S7

Genes (352): GPR101, P2RY6, APP, TNFSF10, TNFRSF18, FZD4, SIGLEC10, RSPO4, CCL23, MC2R, FLT1, CCR9, CD40LG, ACVR2B, CCR5, CLEC4M, SEMA3A, FGF23, TNFSF8, ERBB3, C3AR1, FGFR2, ENTPD1, CR2, NPR1, EFNA4, VSTM1, FAM3B, INHBE, TNFRSF12A, KLRC2, EGFR, CCL2, WNT5A, EFNB3, ERBB4, IL2, SCGB3A1, TNFRSF1B, TNFSF9, CD244, PRL, TGFB1, CNTF, EFNB1, CCL17, ACKR1, CD38, TGFBR3, GDNF, LEAP2, CXCR4, DLK1, FZD5, DDR1, SEMA7A, IGF2R, NMUR1, CAMP, ADGRG3, ESAM, MRC2, FAS, MARCO, CCL19, HAVCR2, FZD1, PILRA, GLG1, NTRK1, FCRL4, FGFR1, VEGFB, PTPRR, GPHA2, TNFRSF1A, HEBP1, KIR2DL1, OSTN, MC1R, NPR3, SLAMF1, ERFE, TNFRSF4, SIRPA, SEMA4D, ADGRE5, PTH2R, GAS6, CCL20, FGFR4, CSF3, FZD2, IL24, KL, DSC3, SEMA3C, TNF, ADGRG5, F11R, EPHB1, VEGFA, SELL, NRG4, INSL3, MRC1, GHRL, CD70, RARRES2, VEGFC, EPHA1, FGFRL1, CD274, CCL27, NECTIN4, VIPR1, CD80, ACKR3, IGF1R, KLRC1, CNR2, PDGFC, CCR10, C5AR1, FPR1, CCR4, AXL, CD96, COLEC12, CD83, LILRB1, CD86, EPHA2, FZD8, RIPK1, CCL18, JAG2, FLT3LG, LILRB4, CCL4, OGN, MST1R, KISS1R, TNFSF13, AGER, CCL7, CD58, CD22, GPI, CD177, VSIR, AVPR1B, ROR2, CXCL9, NPPC, EPHB2, CD226, AREG, LRP1, CD209, RYK, TNFRSF10D, SLC7A1, JAM3, NPR2, IGFLR1, HGF, FLT4, EDA2R, EFNB2, RETN, LTB, INHBC, CELSR2, EFNA3, LEPR, WNT1, GRIN2C, SLC1A5, GPRC5D, SIRPG, MS4A4A, EPOR, PDGFRB, BDNF, CKLF, ALOX5AP, ARF1, FPR3, FASLG, NRG1, GRIN2B, KLRG1, FGFR3, PTPRK, TYRO3, BAG6, CADM1, ADRB2, FZD3, AIMP1, CCL3, FGF8, CCR2, CCL26, EPHA4, NETO2, COPA, CCL5, TNFSF13B, TNFRSF11A, TNFRSF17, JAG1, HRH1, CD34, XPR1, SELE, TGFA, DSG2, SPN, CXCR3, CXCL16, TNFRSF9, SELPLG, CXCL12, CXCR2, L1CAM, LILRB2, MIF, SMO, KLRF1, KITLG, FGF7, ADM, CXCL6, BST2, DLL4, CADM4, LGR6, PLAUR, XCL1, CX3CL1, ASGR1, GPRC5B, CADM3, NOTCH4, WNT4, ENHO, SEMA3F, CCL15, CCL13, EPHB4, WNT7A, CD24, WNT3, CCR7, NOTCH1, CCL28, ALK, CD47, SIGLEC1, AVPR2, YARS1, CSF1, DLL3, NECTIN3, NCAM1, CXCL5, SEMA4C, TNFRSF14, IL16, GAL, CXCR1, CCL4L2, EFNA5, NAMPT, CCR8, LSR, PTN, LGR4, FPR2, NGFR, GRN, EDAR, PGF, WNT2, CCL8, CCR1, CSF1R, TNFRSF25, XCL2, KIR3DL1, KLRK1, HBEGF, MET, CXCR5, SEMA4G, CELSR3, KIR3DL2, PRLR, SORL1, CALCR, ACKR4, EPGN, KIR2DL3, BDKRB1, CCR3, HRH4, FAM3C, PSAP, DPP4, EPHB3, PTGER4, EPB41L1, GALR1, ADGRV1, PLXND1, ANTXR1, LTBR, ROR1, C5AR2, TIGIT, NECTIN1, NOTCH2, PTPRS, NOTCH3, DAG1, NCR3LG1, PTPRZ1, IDE, OXTR, LDLR, FGF9, NECTIN2, PDCD1LG2, PDGFD, TNFSF11, ICOS, PDGFRA, ALCAM, SORT1, RSPO3, NTRK2, CSF3R, RPS19, ITGAL, CLEC2D, CD44, CD200R1, CD36, IL15RA, GPR35
Column: 41421_2021_353_MOESM8_ESM.xlsx-all_pbmc-Unnamed_5
Caption: Treg cells showed remarkably increased interactions with other cell types (Fig. 8h; Supplementary Table **S7**)  Supplementary Table S7

Genes (284): IDE, FLT4, CMKLR1, ICAM1, TNFSF14, TNFSF11, NRG1, ADORA2B, NRP1, CD52, TGFB3, LRP1, CCRL2, PTGER3, CD40, L1CAM, CSF1, HLA-DPA1, NMU, FPR3, CXCR2, PLD2, XCL1, IL6, PGRMC2, FZD7, TNFRSF10A, CCL21, EDA, CDH1, NECTIN1, CCR10, SCT, EPHB4, SPP1, VEGFA, NOTCH3, ADGRL1, ACKR2, CCL3, ACKR1, GPR19, GPR42, SPN, CD96, FGF17, MDK, EPO, CCL2, NCAM1, FGFR4, C3, CD160, CCR3, CMKLR2, DPP4, EPOR, NTRK1, LGR5, TNFSF15, CTLA4, WNT3, HLA-A, WNT5A, ADRB2, CXADR, IL15, ICOSLG, GPR75, CCL25, TNFSF9, CD6, DSC1, SELL, CXCR3, CCL7, VEGFD, CXCL8, NAMPT, EGF, CD200, PECAM1, SEMA4A, VSTM1, FGFR1, FFAR2, CSF1R, AVP, KIR2DL3, PLXNB2, DLL3, LEP, TNFRSF11B, CLEC2B, ADORA2A, MST1, PYY, EFNA4, ICAM3, TFF1, CCL8, TGFB2, FCER2, SELE, DSC2, CADM1, CXCR6, POMC, IGF1, FZD6, EFNA3, C5, C5AR1, AXL, GPR25, MET, SIRPA, FZD9, TNFSF18, EPHB3, TNFSF4, PTHLH, FAM3C, TYRO3, LTA, CEACAM1, CXCL12, KLRB1, MERTK, ADGRG5, SCGB3A1, CCR2, DLK1, CD80, TBXA2R, JAM3, ACKR3, BMP7, FPR2, NCR3, TIMP1, NRG2, EFNA1, CD226, PDGFRB, TNFRSF1A, TNFSF10, CD44, TG, HLA-E, TNFRSF10B, WNT1, EPHA4, TNFRSF13C, FAS, GRIN2D, PF4, CCR6, CD55, WNT7B, NOTCH1, PTN, EPHA2, CX3CR1, COPA, CCL16, APP, CCL24, VGF, PDGFB, CCL19, BMP8B, EPHB1, TIGIT, CCL5, PLXNB1, CD72, XCR1, FLT1, TNFRSF17, TFRC, CD46, SELP, KIT, GHSR, CXCR1, LGALS9, CALCR, FLT3, CCN6, CCR1, HLA-B, CD47, SAA1, PTPRC, CCR7, IL1B, CD99, PVR, EPHB2, LAMP1, ALOX5, CCR5, EFNA5, ADGRV1, HLA-DQB2, HLA-DRB1, LTBR, NOTCH4, CXCL10, NECTIN2, HLA-F, CXCL11, CRTAM, CCL4, DSG2, NRP2, DLL1, CXCL3, PPBP, CD2, CCR8, CXCL2, WNT7A, JAM2, LILRA4, MIF, TNFRSF1B, IGFL1, GRN, CD27, FGFR2, CXCL13, ADORA3, MTNR1B, ERBB3, HLA-DPB1, CSF2, KISS1, TGFB1, DLL4, CD74, PDCD1, PTGIR, PROS1, HLA-G, TNFSF13, CADM3, CCR4, CCL22, EFNB2, CXCL5, FCGR2A, LAIR1, BTLA, PDGFA, NOTCH2, TNF, TNFRSF13B, CD48, OXT, EPHA1, ANXA1, JAG1, IGFL2, FGF18, CALCB, FGF7, HLA-C, SEMA3E, PLXNC1, LRP6, CD28, TNFSF12, RSPO4, EPHB6, CCL4L2, TNFRSF10C, CD1D, TNFRSF8, CXCL1, PDGFRA, HGF, CD70
Column: 41421_2021_353_MOESM8_ESM.xlsx-all_pbmc-Unnamed_11
Caption: Treg cells showed remarkably increased interactions with other cell types (Fig. 8h; Supplementary Table **S7**)  Supplementary Table S7

Genes (300): SIRPA, CCR8, RSPO4, EFNB1, GPHA2, EPHB1, FLT1, SIGLEC10, LEPR, KLRC2, TNFRSF9, OGN, TNFRSF17, EPHA2, SEMA4G, CX3CL1, NOTCH3, KIR3DL2, FZD3, CALCR, CD44, CXCR5, PDCD1LG2, CXCL5, LRP1, DLL3, ADM, PLXND1, CXCR2, NOTCH4, IL16, LGR4, IL15RA, NECTIN1, CKLF, PTH2R, PDGFRA, TNFSF13, CD244, SCGB3A1, KLRK1, CD38, TNFRSF11A, CD80, DAG1, ALCAM, EPOR, CD24, NECTIN2, ROR2, TYRO3, TNFRSF1B, P2RY6, L1CAM, FGF23, CXCR4, CD209, CCR5, TNFRSF1A, TNFRSF10D, CXCL16, ADGRG5, CD22, CD86, CD34, TNFRSF12A, ADGRG3, SELE, CCL19, TNFSF11, MRC2, LILRB1, ACKR1, FLT3LG, CR2, CCL26, TNFRSF25, LTB, CCL4, WNT7A, ADRB2, APP, C3AR1, PTN, GPRC5B, ADGRV1, RIPK1, FZD1, CD274, LDLR, PILRA, HBEGF, NOTCH1, EFNA3, CD83, TNFRSF18, RETN, WNT5A, MRC1, PLAUR, CD47, WNT1, FAM3C, NCR3LG1, SORL1, KIR2DL1, IL24, KL, ITGAL, ASGR1, KIR2DL3, JAG2, ADGRE5, EPHA1, LSR, GPI, SEMA3A, CD200R1, FAS, COLEC12, ERFE, GPRC5D, CCL23, MST1R, PTPRK, SLC7A1, KLRG1, DSC3, SELPLG, PTPRZ1, RYK, C5AR2, CELSR2, TNFSF9, JAM3, IGF1R, EFNA5, VSIR, CADM3, CAMP, SEMA7A, FPR1, FGFR4, ARF1, NETO2, FCRL4, YARS1, CXCL6, CCL17, KLRF1, FLT4, CCR7, LTBR, CADM4, CCL18, NRG1, CCR10, INSL3, CCL8, IDE, SIRPG, TNFRSF4, MET, FPR2, SLAMF1, SPN, LGR6, FZD8, MC1R, PGF, CD96, TNFRSF14, KLRC1, NCAM1, CCL27, ENTPD1, NAMPT, XCL2, PDGFD, HAVCR2, SORT1, CCL3, EDAR, GDNF, NECTIN4, KISS1R, FGF9, VEGFB, CSF1, CCL4L2, LILRB4, AXL, CD177, HGF, NOTCH2, ACKR3, GRN, CCR9, DPP4, CCL15, IGFLR1, CXCL9, TNFSF8, ERBB3, CCL28, NTRK1, PDGFC, SEMA4C, CCL20, GHRL, ICOS, TIGIT, CD70, CADM1, CXCR1, CELSR3, GLG1, PTPRS, ROR1, CLEC2D, FGFR2, MS4A4A, OXTR, MIF, CNR2, HEBP1, NMUR1, ENHO, MARCO, FPR3, C5AR1, TNFSF13B, SIGLEC1, SEMA4D, LILRB2, SEMA3F, AIMP1, PDGFRB, DSG2, FZD2, ALOX5AP, KITLG, EFNB2, FZD5, NECTIN3, FASLG, CCL7, JAG1, VEGFA, XCL1, KIR3DL1, CCL5, TGFBR3, CCR4, CCR1, EPHB4, EFNA4, GAS6, LEAP2, BAG6, TNFSF10, VIPR1, CSF1R, FGF7, DLL4, HRH1, XPR1, EFNB3, CCL2, RARRES2, FGF8, CXCL12, FGFR1, CCR2, ACKR4, WNT3, CCR3, CXCR3, PTGER4, SLC1A5, EPHB3, CD40LG, EDA2R, CLEC4M, VSTM1, SEMA3C, HRH4, CD226, BST2, EPHA4, PRL, CD58, AREG, TNF, CCL13, CD36, RPS19, COPA, DLK1, EPHB2
Column: 41421_2021_353_MOESM8_ESM.xlsx-all_pbmc-Unnamed_12
Caption: Treg cells showed remarkably increased interactions with other cell types (Fig. 8h; Supplementary Table **S7**)  Supplementary Table S7

Genes (305): PRL, CD44, MERTK, PDGFB, GPR75, ACVR2A, EFNA4, APP, FZD6, FGF2, BMP7, CCL22, LAIR1, GAL, ACE2, NTRK1, EFNA3, LRP6, CCR8, CCN6, CD70, EREG, FZD7, WNT1, CXCR2, CCL19, CSF3, GRN, GALR3, TNFSF11, CCR3, FZD9, CD6, IL6, TNF, EPO, PECAM1, BMP8B, PLXNC1, PVR, FGFR1, TNFRSF13C, CD200, FLT1, HLA-C, NPR2, GPR19, PDCD1, LTA, FGFR4, C5AR1, HLA-E, CD47, ADORA1, CD46, VSTM1, SELL, ADGRV1, LRP1, KNG1, LILRA4, SIRPA, TNFSF15, CCR6, CCR7, SELP, EDA, IGF1, TFRC, PROS1, EPHA2, CCL4, IL15, BMP2, MDK, CCL4L2, TGFB1, ALOX5, JAM2, TNFRSF10B, INHBE, EFNA5, PLD2, SPP1, HLA-DRB1, TG, CXCL2, DLK1, ESAM, CD48, CD160, WNT5A, FFAR2, TTR, IGF2, DPP4, ACKR2, BTLA, CXCL10, CXCR6, ERBB3, TNFRSF13B, EPHB6, TNFSF14, CD74, DSC2, NRP2, EFNB2, AXL, TNFRSF8, IL16, CD52, INHA, KISS1, FGF17, AVP, FCGR2A, CSF1R, GPR37L1, WNT2, PLXNB1, IDE, DLL4, NOTCH4, DLL3, CCL1, CADM3, CXCR3, C3, ADORA2B, TGFB2, TNFSF4, PTGER3, EPOR, DLL1, PPBP, L1CAM, TNFSF10, ADORA3, NPR1, FGF18, HLA-DPB1, TGFB3, PLXNB2, CD2, CCR2, NPR3, GRIN2D, TNFRSF10C, NAMPT, WNT7B, CDH1, DSG2, GALR2, CCL25, TBXA2R, TIMP1, FAM3C, NRP1, ICAM3, DSC1, NOTCH2, CXCL8, CCR4, GH1, BDNF, LTBR, HGF, ERBB4, HLA-DQB2, CD80, CRTAM, CCL24, PDGFRB, FCER2, VGF, TNFRSF1B, ROS1, CCR10, FPR3, JAM3, NRG1, ADORA2A, SCGB3A1, XCL1, CMKLR1, ADGRG5, MET, TNFSF9, CCRL2, TNFRSF1A, EPHA1, SEMA3E, CCL5, GPR42, CEACAM1, CXCL11, ADRB2, COPA, NOTCH1, GRIN2B, CXCL17, NRG2, GDF11, EPHB3, IL1B, RSPO3, CXCL3, HLA-F, GPR25, SPN, EPHB4, CD99, FAS, ICAM1, PTHLH, CSF2, NECTIN1, TNFSF12, CD27, FGFR2, NECTIN2, LRP5, HLA-A, LAMP1, XCR1, ANXA1, GHSR, PYY, WNT3, IGFL2, TYRO3, CTLA4, FLT4, POMC, PTGIR, TIGIT, EFNA1, VEGFA, TNFRSF10A, HLA-B, CD55, LGR4, CCL3, LGALS9, SCT, C5, CSF1, TNFRSF11B, TNFSF13, KIR2DL3, CD1D, PF4, FLT3, HLA-DPA1, NMU, PGRMC2, CCL2, CD28, KLRB1, CLEC2B, CXADR, CXCL13, NGF, CCR5, CD226, EPHA4, TNFSF18, CD96, CCL16, CCR1, MST1, ADGRL1, CXCL1, PODXL, ICOSLG, RSPO4, NCAM1, NGFR, NPPA, CADM1, WNT7A, EPHB2, KIT, CXCR1, PDGFA, CD40, PTPRC, WNT4, PTN, PDGFRA, JAG1, NOTCH3, IFNE, EGFR, SEMA4A, MIF, EPHB1, HLA-G, FGFR3, NCR3, CD72, OXT, INHBC, TNFRSF17
Column: 41421_2021_353_MOESM8_ESM.xlsx-all_pbmc-Unnamed_18; 41421_2021_353_MOESM8_ESM.xlsx-all_pbmc-Unnamed_25
Caption: Treg cells showed remarkably increased interactions with other cell types (Fig. 8h; Supplementary Table **S7**)  Supplementary Table S7

Genes (334): AVPR1B, FPR3, L1CAM, NTRK2, KLRG1, CD44, WNT2, EPHB3, TNF, WNT5A, TIGIT, EPB41L1, CD96, TNFRSF18, TNFRSF9, CSF1, FZD4, CD22, SEMA3F, CD274, TNFRSF11A, CD47, ASGR1, IGFLR1, NCR3LG1, JAG2, DDR1, EFNB1, GHRL, CCL4, CCL13, CR2, CCR4, VEGFC, FZD3, CCL28, PTPRK, OSTN, TNFSF11, CD24, NTRK1, TNFRSF1B, CNR2, ERFE, KLRF1, MRC2, TNFRSF14, LEAP2, NETO2, KITLG, CD200R1, PDGFC, SEMA3C, CD80, CD36, PGF, EFNA3, CXCR2, LGR6, FGF9, NPPC, CCL20, ADGRV1, SORL1, CELSR2, RIPK1, VEGFA, HEBP1, CCL8, FASLG, DSG2, ADRB2, SEMA4G, NECTIN2, NPR1, CCR2, TNFRSF4, FPR2, FZD5, SEMA4C, FGFR2, DPP4, DLL3, IDE, WNT3, SEMA3A, CCR8, SIGLEC10, MET, EFNB2, AGER, CD70, SELPLG, BDNF, SIRPG, CCL15, CD58, CCL19, TNFSF9, CXCR3, TNFSF13, CELSR3, HAVCR2, APP, HRH1, OGN, PTPRS, CXCL5, CD40LG, KLRK1, SELL, PDGFRA, PLXND1, ROR2, SMO, ENTPD1, CCL2, MRC1, FGFR1, IGF2R, CD226, HBEGF, AREG, CCL18, NMUR1, SORT1, NPR3, HGF, RARRES2, LRP1, SIGLEC1, PTPRR, RYK, FAS, FGF7, PDCD1LG2, EPGN, CLEC4M, XCL2, PDGFRB, CD86, YARS1, CSF3R, RPS19, TGFB1, PRLR, PTN, FAM3C, DLK1, PTH2R, ALOX5AP, NOTCH3, BAG6, CCR9, MARCO, DAG1, PRL, PDGFD, LILRB1, CCL23, RETN, ADGRG5, FPR1, ERBB4, CXCL6, MC2R, FGF8, FLT3LG, C5AR2, GRIN2B, FLT4, MS4A4A, PTPRZ1, GAL, GALR1, PTGER4, OXTR, LILRB4, CCL27, EPHB2, ICOS, NOTCH1, EPHB4, GPHA2, VEGFB, KLRC1, CCL5, LTB, CCR1, IL15RA, SEMA7A, AXL, ROR1, JAM3, CD209, MIF, CSF1R, VSTM1, WNT4, GPR35, NECTIN1, KIR3DL2, ALK, BDKRB1, NRG1, NOTCH2, EPHA4, CD83, GPR101, HRH4, ALCAM, CCR3, EDAR, CD244, CADM1, CD38, GRIN2C, KLRC2, EFNB3, EPHA1, ESAM, FGFRL1, SLAMF1, KL, ADGRG3, JAG1, ANTXR1, DLL4, ITGAL, XCL1, MC1R, LDLR, IL16, CCL26, TNFRSF25, CNTF, CCR5, GAS6, KIR3DL1, EDA2R, F11R, LILRB2, EPOR, EFNA5, NAMPT, TNFSF13B, AVPR2, CD34, INHBE, ACVR2B, FZD1, SLC7A1, LGR4, CKLF, FGFR4, TNFRSF1A, IGF1R, PLAUR, CADM3, ARF1, FLT1, EPHB1, FZD2, IL24, EGFR, NECTIN3, PILRA, C3AR1, CSF3, ERBB3, KISS1R, CCL7, VSIR, CXCL16, GRN, BST2, FGF23, GPRC5B, RSPO3, COLEC12, NCAM1, NOTCH4, TGFBR3, TNFRSF10D, PSAP, SEMA4D, ACKR4, CLEC2D, EFNA4, ADGRE5, NRG4, CCL17, SCGB3A1, GPI, IL2, KIR2DL1, TNFSF10, DSC3, FAM3B, MST1R, VIPR1, TGFA, ENHO, KIR2DL3, CADM4, TNFRSF17, ACKR3, SLC1A5, NGFR, CCL4L2, SPN, TNFRSF12A, INHBC, INSL3, CXCL9, NPR2, CCR10, CCL3, COPA, FZD8, SIRPA, C5AR1, LTBR, FGFR3, P2RY6, TYRO3, CXCR1, GPRC5D, CXCR5, WNT7A, EPHA2, TNFSF8, AIMP1, LSR
Column: 41421_2021_353_MOESM8_ESM.xlsx-all_pbmc-Unnamed_19; 41421_2021_353_MOESM8_ESM.xlsx-all_pbmc-Unnamed_26
Caption: Treg cells showed remarkably increased interactions with other cell types (Fig. 8h; Supplementary Table **S7**)  Supplementary Table S7

Genes (287): XCR1, ADGRG5, CMKLR1, RSPO4, LILRA4, CSF2, EFNB2, NOTCH3, CCL7, PDGFRA, TNFRSF10A, TIGIT, FFAR2, ADORA2B, TEK, EFNA3, CCR6, FLT1, NCR3, FGFR4, PTGER3, CRTAM, EPHB4, DSC2, CCL22, PPBP, IL1B, CD74, EPHA1, GHRH, CCL2, CADM3, PLD2, NRP2, CCR3, CCR1, JAG1, CXADR, TNFSF13, CD28, PVR, PECAM1, ADRB2, IGF2, SELP, PTN, CSF3, LAIR1, SEMA4A, DPP4, PYY, TIMP1, CSF1R, CD27, ACKR1, NECTIN2, CD1D, CTLA4, PODXL, TNFRSF1B, BMP7, ADORA3, LGALS9, WNT1, CMKLR2, NPPA, EPHB2, CCL24, DSC1, CCR7, IGFL2, CALCR, TGFB3, CCL8, CADM1, TNFSF14, PDGFB, IDE, ALOX5, KLRG2, SAA1, PDCD1, SIRPA, CXCR6, FLT3, CCR2, IGFL3, CD80, NOTCH1, LTBR, AXL, SPN, BTLA, CD6, TGFB1, EFNA5, TNFSF18, LRP5, HLA-A, CCR10, FGF2, MST1, LRP6, TNFRSF8, GPR42, PLXNB2, VEGFA, PROS1, NOTCH2, BMP8B, PMCH, HGF, HLA-B, CD52, HLA-DPB1, EPHB1, CD48, DLL3, GDF11, TNFSF4, CXCL11, CXCL2, ICAM1, NTRK1, CD2, EGFR, EPHA3, IL13, FGFR3, KIT, NPR1, DLL1, CLEC2B, KDR, SEMA3E, CXCL8, CD96, CD72, EPHA2, CD226, KLRB1, CEACAM1, CCL4L2, CXCR3, CCR5, TFRC, PLXNC1, ANXA1, PTPRC, CXCL13, ACKR2, ADORA1, FGF7, CD70, NRG1, IGF1, MERTK, ADORA2A, ICAM3, FZD7, CD55, SELL, MET, C5, WNT7A, DSG2, TNFSF9, DLK1, CCRL2, GPR37, CXCL1, CDH1, CXCR2, FPR3, ERBB3, NTF3, FZD6, GPR75, CD99, CD44, CD160, TNFSF11, WNT3, HLA-G, NAMPT, COPA, FCGR2A, DSG1, NPR2, FGFR2, HLA-F, TNFSF15, IL6, GPR19, TNFRSF1A, FLT4, GRIN2A, IGFL1, PTGIR, CCL21, TNFRSF10C, NTF4, NOTCH4, IL15, TYRO3, C5AR1, FGF18, WNT5A, EPOR, GRN, WNT2B, LGR4, ACKR3, TNFSF10, CSF1, CCR4, L1CAM, HLA-DRB1, WNT4, SCGB3A1, CCL3, BMP2, NRP1, TNFRSF11B, APLNR, HLA-C, LAMP1, IL16, ANGPT2, EPHB3, FAS, OXT, APP, C3, CXCL12, CXCL10, MDK, CCL5, FAM3C, MIF, CCL4, CCL1, VGF, DLL4, TNF, ADCYAP1, FGFR1, PGRMC2, CXCL3, ADGRL1, GH1, CD40, TNFRSF10B, FPR2, EPHA4, TNFSF12, HLA-DPA1, EPHB6, CD47, TNFRSF13B, VSTM1, FGF17, WNT7B, PTHLH, HLA-E, FGF1, CCR8, SPP1, TNFRSF17, TNFRSF13C, EFNA1, VEGFD, PDGFRB, LTA, PLXNB1, FZD9, TBXA2R, ICOSLG, KIR2DL3, CCN6, ESAM, EREG, SELE, CXCR1, ADM, TG, GPR25
Column: 41421_2021_353_MOESM7_ESM.xls-Sheet1-Unnamed_4
Caption: were performed separately for L-LEP patients and HC of the discovery cohort (Supplementary Table **S6**)  Supplementary Table S6

Paper: PMC8748782 (part 1 of 2)
